Paper: PMC9992472 (part 3 of 3)
Gene lists read by software from the paper's tables and supplementary files (Rummagene). Names were converted to human gene symbols, whatever the organism studied; row order is not kept.

Column: 41467_2023_36735_MOESM5_ESM.xlsx-SOX11_KD_in_all_3_cell_lines-Unnamed_7
Caption: cell phenotype, we performed global transcriptome analysis upon transient siRNA-mediated knockdown of SOX11 in IMR-3**2**  Supplementary Data 2
Genes (1301): SFXN4 HIPK2 RRAS STMN2 ACVRL1 CDC42BPA STRIP2 USP40 POLR1E ST6GAL1 GNG2 SMIM30 APOLD1 RGS16 PLPPR3 ZC4H2 ZNF737 SYNGR2 ENAH UBE2E3 SCD5 UBE2G1 TTYH3 LMO4 FHOD1 PITPNC1 ARHGEF3 DBN1 PLAUR PRRC1 PIH1D1 MARF1 SAMD14 SRSF12 TP53I11 PODXL LGR5 ENC1 FBXO21 ZNF146 ZNF616 RASSF2 XRN2 B4GAT1 ZNF117 CCDC50 MYH10 SCCPDH ARHGEF7 IMPDH2 AFAP1 HNRNPA1 KIAA1549L MSMO1 ONECUT2 HOMER3 TRIM5 STEAP3 TNKS FAM32A NLRC5 SNF8 MBNL3 MXI1 PCK2 ST8SIA2 TMEM200C CDKN1A HNRNPD CLIC4 ARL4C MAX TFCP2L1 TCP11L2 STK38L WSCD2 MEGF9 ARHGAP21 PHF10 GPX3 TSPAN14 IRGQ CCDC77 ABL1 MKI67 STRADB QSOX1 E2F3 SLC1A2 CHD7 DIP2C MYD88 GPR176 MINPP1 ABHD14B SMARCD2 WDR1 YWHAQ PDE3B NEK7 CNOT8 DDX52 P2RX3 KCNMB4 SYNM SORT1 BCL9 CD58 RFX3 WNK2 NRROS BDKRB2 TNR ZNF711 ANKRD50 PISD ZCCHC12 MACROH2A2 SACS TRERF1 ERV3-1 PHOX2B SPRED3 SYNJ1 ZNF570 HNRNPA0 CD302 NDST1 DNAAF2 EFR3A MGAT3 CASP2 BTF3L4 MBNL1 LNPEP NFE2L3 SS18L1 ACOT7 KDM4C TMEM106C DOK6 ZNF436 ZNF280C PPM1L YPEL2 CTSL KDM7A TSC22D3 OBSL1 CEP170 ST8SIA1 BEND5 RNF150 ZFHX2 ITGB8 LRIF1 CDK8 DHX8 EPHB2 LRP10 INTS9 SOS2 KIAA1586 FAM171A2 BAG1 TSPAN5 VPS72 ACTR2 HDGFL3 SERPINE2 SRRM4 LEPROTL1 WDR54 DYRK2 MACF1 EXOC5 TUBGCP5 RAB11FIP4 MAP7 FAM168B SH3BGRL2 CEP68 GNS IGSF21 PARD6G CASD1 CDYL VAT1L TRMT2B ARHGAP6 TRAK2 FSCN1 VEZF1 DLGAP4 PHF7 KDM6B NEK9 EAF1 NECAB3 RNF157 CXCR4 ZSWIM4 CYFIP1 TMC4 DMRTA2 LDLRAP1 KIDINS220 BMERB1 TGFBR1 CACNG7 BLVRB ZNF184 DNAJC3 EFNA2 GCLC LIX1 TRIM32 SFPQ STIM2 B3GNT5 PGM1 ENO3 JADE2 USP49 EML1 LAMC1 ZFP90 ZNF281 FRRS1L MORC3 ASXL3 ODF2L BASP1 FAM107B IDH1 GAL3ST4 SLC4A7 PHF2 PRKAG1 WDR86 CTXN1 OGDHL KIAA1549 DUSP7 SNPH IKZF4 HACD3 SPIN1 ZNF627 TMEM177 PDGFRB ZNF646 NSG1 ATL1 CD82 COL9A2 TRAF4 PLEKHA8 RAB11A SCAMP1 MATN2 KCTD10 SYNJ2 RTL8B ADH5 TAF1A OBI1 FOCAD APOE FOXO3 USB1 DUSP12 ZCCHC24 FADS3 NOL4L APBA2 BAZ1A LRRN1 SPARC RNF122 MVB12B HUNK LRRN2 IGF1R CNDP2 IGSF9 HIP1R NUP160 TOP1 MDK GOLT1B KDM2B LRSAM1 BCL11A KDM5B UGDH ATXN7L3B JUP ALDH6A1 DIP2B ALDH18A1 ZKSCAN2 TMEM151B TRPM4 PMEL ERMP1 NICOL1 BID MMP15 CYB5R5 PAPOLG PROSER1 PLEKHG2 MCF2L FAM89B ARHGEF2 RLIM ACVR2A KREMEN1 PTPRK SOS1 LEPR POGK GMPR IP6K2 MMS19 PAK3 IL17RC SLC16A1 KARS1 ADAMTS9 AQP1 SNX3 PRDM8 GLUL PDE10A CTPS2 CEP112 KCNK3 INSM2 PANX1 PPP1R11 CACFD1 MAP4K4 CCDC89 IRF3 MIDN CXADR TMSB15A CSRNP2 IVNS1ABP TRIM13 TCF3 LRRC32 PRKRA CAVIN4 SMO FRMD6 VSTM2A IFI6 LBH LAPTM4B NOL4 NLN USF1 GLIPR2 MCHR1 PCOLCE CD200 SSBP3 MAP1A SEPHS1 FNBP1 RTN4 GMIP SLC25A53 ZSCAN9 ETV4 BEND3 RTN1 DPYSL3 FAM120A ZNF670 GPR161 CYB561 PYGL AUTS2 SEMA3A ATCAY PYCR3 PLCD3 DAAM1 FAM3C SLC38A2 ZNF660 ANXA11 GTF2F2 CPOX MFAP2 KDM4A HIC2 TAFA3 TACC2 REEP5 DOCK7 TTBK1 PNMA8A CNNM1 PEAR1 SDC3 TMEM132A DMD CCDC88C LRP6 CERCAM IQCH TCAF1 MARCKS ELP5 GFOD2 SPRYD4 PTTG1IP SLC39A1 FCSK ZNF639 CNTNAP4 BRD3 MAVS CD63 CBLN2 SHC3 LSM14B CCDC40 ADAMTS7 YPEL1 HDAC2 ABTB1 LHPP PGD MGLL DPYSL5 PPP1R14B SPG21 KAZALD1 USP13 SSR2 EOGT ZSWIM6 PLXNB2 COL1A1 TCTA NDUFB1 SYNE2 BIN3 NOLC1 EGLN1 NEURL1 PPM1E PACC1 KIF1C PPARGC1B PSPH HEYL SNN ACTN1 PGBD1 EHMT1 RBFOX2 PAIP1 B2M GRAMD4 RASA2 LACTB SF3A3 PPM1M FYRD1 VCAN SEMA4C TUBG1 SCN3A CYTH2 ARHGAP10 ACVR2B PHF14 UBTD2 HRH3 ZPR1 FLCN MRAS BCKDK ZNF480 MFAP3L ZKSCAN1 TTF1 TAF12 RNF38 SLC7A14 FYN ARID4B AARS1 ZNF253 SNRPB2 PPP1R15A UHRF1 ZFP69B PPP2R5E PARD3B CTSC PIK3R3 LIMS1 EIF2D UBE2Q2 UBE2D1 FBXO38 SESN3 CLXN BACH2 CD276 UNC80 RPP25L ZNF623 CD24 WBP1L PSME1 MAP2K6 STAT3 NTRK3 AKAP9 ZNF124 LDLRAD3 PRAME ARHGAP4 MAPK15 GPRIN1 CILK1 KIAA1958 CNR1 GBX2 KITLG FAXC NAP1L5 HIP1 ZNF140 MMP2 B4GALNT4 MACROH2A1 SESN1 UCP2 ARL6IP5 TBC1D8 RGS12 TGFB1 TLE6 SV2C CCDC71L CDAN1 NFYA PRDM11 ATP2B4 TP53BP2 NUAK1 ARL6IP6 INSM1 RAB37 BCAT2 CAMKK2 STXBP3 CUX2 MARCHF5 ZNF493 DUSP3 CMKLR1 TMEM121B ZMIZ1 RGS9 SH3PXD2B GPNMB KBTBD11 HNRNPM CACHD1 NIBAN2 SLC25A35 PNO1 HMGB3 SYPL1 MGAT5B SCLT1 NUDT11 SLC44A3 CBX2 GTF2IRD1 SPATA18 PRKCI ZNF462 RNF44 SLC35C1 UBE2R2 UAP1L1 ATP5MC1 AMMECR1L GALK1 ZNF697 ZNF93 DLG3 SCG2 BTG2 DNAJB6 SERPINB6 PLEKHO1 ZNF608 GNAI1 CIB1 NKAIN1 SORL1 IREB2 ABCA7 GGT1 VANGL2 PHC2 PODXL2 TMT1A MSI1 ZNF71 MPI PXMP4 GPR158 NAXE DNASE2 FZD3 CERK PACSIN1 KCND2 RIPOR3 PSD3 CANT1 ZFAND5 SMAD1 HSD17B8 RTF1 NCS1 BCL2L1 ZBTB42 VANGL1 MSN USP32 CHRM1 LRRC8D CLVS1 PALM C14orf132 ZNF222 C1orf21 RTL6 SLC25A39 CAPRIN1 ZNF703 NCAN ZBED4 PLEKHM3 UBE2Z SEPTIN3 SEPTIN9 CBX1 OPRD1 TOX2 PMEPA1 TAGLN3 CEP41 KLHL25 KLHL7 SLC50A1 FAM117A POLB EML6 PAK5 SLC39A6 CORO1A BLK TMEM129 SCNN1D CTNNA2 SCML1 SOCS4 ISL1 GPC2 NAALADL2 ABCC1 PRXL2C QPRT KLF12 ETS1 SMARCD1 SLC5A3 RTL8A TFAP2B TBC1D13 ZNF74 TTC3 PRKCA EFR3B ILF3 MCCC1 TMSB10 PIGS CEMIP ARPIN ODR4 MPV17 ACOT11 FAM117B CAMSAP1 ZNF516 CSRP2 MRPL17 WLS GTF2H3 GALT BCR BCAT1 ZNF3 SOWAHA CREM NDUFS5 SIGMAR1 CRKL CADM4 SMARCA4 PLOD1 CBLB PDE7A DUSP4 CCDC78 RALBP1 COBLL1 GPRASP1 ANKS6 MBLAC2 STMN1 IVD STX16 ZBTB7C MSC BCL2L11 CRMP1 RTL8C RBMX PRXL2A GPR162 SPAST ANKS1A TOP2B ELAVL3 TBC1D16 LRRC8A TMEM38A PRPF40A IL17RD LAMA1 NELL2 CCDC112 RAD54L2 DNA2 KLHL23 MCL1 GNG4 HILPDA PROCR MRPL24 SLC25A12 FBLIM1 P4HTM CTTNBP2NL PNPLA2 FSTL4 NFIA RTN2 DPF1 KIF1B ZNF48 PDCD11 PCDHB3 ADGRG1 RNF213 CHUK CBR4 NELL1 TFEB PUDP OTULINL EPB41L1 NOTCH4 SMARCAD1 KCNH8 PMP22 IQCN ARMH4 BCAN LRRC4 FAM241B PSMA7 CHCHD10 MAN2B1 ALPL RTBDN NREP AADAT CDK2AP1 PRELP SNX17 CARHSP1 PCDH8 TET1 RND3 C4orf46 AMPD2 ALDH1B1 DELE1 KLHL15 CCDC28A SOX11 PKMYT1 FAM111B RAB11FIP2 SOCS2 TMEM196 SCPEP1 MBTD1 ZSCAN2 ZDHHC13 ZNF208 BAG3 SCART1 CAMK1D ZNF286A SINHCAF INSRR SLITRK5 ARNT2 MTMR6 HMGN1 TRIM33 GNG3 JPT1 KDM1A MARCHF6 CDH10 TMEM98 ACTR6 GRIN2C RSBN1 ZNF155 RIMS2 RRBP1 MOV10 TMIE SH3BP2 USP33 GMCL1 VAMP2 LRRC8B ZNF300 TIA1 HSD17B14 TMSB4X RNF182 ASAH1 MAP7D1 ELF4 NEDD4L RHOBTB3 PKP4 NIPSNAP1 C5orf24 CACNG4 TMEM38B SYN1 NCOA5 NXPE3 KLF7 VEGFB CHD4 TXNRD1 ESRRA NCBP2 GPT2 KCTD15 MEX3B NOX5 ICE1 NEDD4 APAF1 DAPK1 ZFAND4 YEATS2 FAM114A1 CTSF SLC10A3 GAP43 SEMA7A PCBD1 ATP11C ZNF234 CSF3R PTPN1 DCC CDH2 YWHAG CGGBP1 DDAH2 DOLK ZNF664 EML2 MFSD11 KHDRBS1 PLXNB1 STAU1 BACH1 TMC3 SMARCC1 GDF6 APBB2 ZNF682 MTMR4 PFKFB3 ZNF250 BRME1 CBARP CISD3 NPTN TRIB1 GREB1 TLCD2 ZBTB39 BCL7A PPARA PPARD SLC16A9 EMP2 ARIH1 CHEK1 ITGA4 ZMAT2 CACNB3 CLU TMEM35A PCDH1 GOT1 ZCCHC18 PLPPR4 APEH ZC2HC1A TUBG2 MYO1B BRI3BP ADNP CCNG2 RPIA ANO8 NOMO1 ZNF532 SLC35G2 GALNT6 FGD6 PPM1D MAPK8 INCENP ZNF397 B3GNT2 RIOX2 SOCS7 ATF6B PLPP5 ACADVL UBE2I MAGT1 ATP9A REXO5 SETMAR TOX CAMK2A DXO CCNJ TTC9 KIAA0040 FAM227A TRIM36 DCLK1 GTF3C4 TGIF2 ECE1 ITSN2 ARHGAP26 PCSK1N PRDM4 CCDC177 MTERF1 TOB1 SYNPO MAP7D3 SLC48A1 ANGPT2 SLC8A3 PLCG1 METAP1D GUCY1A1 LRRIQ1 CRTAP DTX1 CCDC33 ZNF84 CRACD BRD1 NINJ1 PLXNA4 TPP1 SOX5 HMGCR HUWE1 AMFR ABHD17B ASTN2 CD248 PATZ1 PPIP5K2 SYT11 EFS CBX7 PBRM1 IL6ST EMP3 ADGRL3 GOLIM4 CNTN1 RNF24 ATP1A1 ACTR1B MEX3D GNB1 PDLIM3 ZNF566 GLT1D1 ARK2C JAG1 VSTM4 CSNK1E GNMT INA DBH LUC7L CD2BP2 KIF3C FNBP1L P2RX6 FMNL3 AFF3 ZSCAN29 NARF KIF16B CLIP3 ACE TEX2 HNRNPA1L3 VPS36 HNRNPDL MEX3A PYGO1 MTCH2 RET EML3 ADAM10 LGALS1 GREM2 KCTD9 RAB3IL1 CORO6 DOCK4 RBSN ENY2 TTC39C PUM1 MYCN STMN4 ADGRA3 COL26A1 ELP2 ACADS ZNF32 PPP1R18 EPOP CPEB4 LRRC58 FGF14 ADCY9 PRKX TUBB2B CSMD2 GPR155 NRSN2 LMTK2 SLC6A8 LRP3 ZNF738 TMTC1 DPYSL2 HDX TUBA1A ZNF219 ILF2 TMEM131L SMPD3 OLFML3 DYNC1I2 STAT5B PHF6 DUSP1 PDP1 MFSD2A PHACTR3 FBXO32 PRCD RXRG CASP7 ODC1 UBE2L6 OCIAD2 ENDOD1 CSDE1 HSPA4L C18orf32 RPS6KA2 ELL2 PIP4K2B ZKSCAN8 POLH APC2 NETO2 EIF4EBP2 SPR FKBP7 CDNF MRRF AIG1 FMNL2 DPP3 TSPYL4 CALCOCO2 HES6 LYPLA2 ELK3 PCDHB2 IRAG1 CTNND2 ADGRB1 GAREM2 MORC2 RALGDS UTP14A BRSK1 KLF9 ZNF730 NAGA CD44 ZNF260 NFIL3 MLLT11 TRPC1 PPP2R5A COPS6 PREP LZIC UBE2QL1 FAM174B RPLP0 DCHS1 ARL1 ZBTB33 FBLN1 SMARCE1 SLC25A24 FBXO10 NR3C1 MYT1 SPAG9 DPYSL4 SBNO1 DCX RBM22 PPP1R3B CHMP1B TIMP2 COPS7A TMEM109 BGN PCYT1B MYB VPS53 SIDT2 KIAA1671 ZFTA IDH2 TMEM120A ZCCHC2 DOCK11 DCUN1D4 ADD3 SMURF2 BICC1 DYNC2H1 TAFAZZIN CALD1 TET3 OPTN FADS2 ITPR2 CYBC1 GJC1 ABRACL FAXDC2 LRP12 FN3K ETNK1 B4GALT5 SPOCK1 GYS1 MRC2 ZNRF1 RCOR2 PTGR3 ZNF273 IGFBP5 CLIP2 ATAT1 EIF2AK1 FOXO1 PDCD6 RRP1B NCK2 PTGIR SBK1 HK2 SYP B9D1 PARP1 MEX3C STRBP PRR36 YTHDF2 AMOTL2 RAB27A GTF3C2 DZIP1 SPTBN2 ST8SIA4 ITGA11 NTRK1 ZNF180 CTDSP1 MARCKSL1 SCRT2 LSM2 DIAPH2 MACO1 DOCK10 ASPNAT MRPL42 CTBP2 MAMSTR PTPN12 AP1S2 CHST1 SH3TC1 DIRAS1 ARL5B SESTD1 CDK5R1 RAC2 NASP TDG CFAP97 TMEM256 SLIT3 FUT8 MAPK1 KLHL24 RALGAPA2 LAMB2 SPATA13 CCT2 PTPRU CGN ZNF513 SLC38A1 PGM2L1 PHACTR4 CHML AKNAD1 KIAA0319L FAM171A1 TRIM25 P2RY6 GSKIP

Column: 41467_2023_36735_MOESM5_ESM.xlsx-SOX11_OE_9h_in_SH-EP-Unnamed_7
Caption: cell phenotype, we performed global transcriptome analysis upon transient siRNA-mediated knockdown of SOX11 in IMR-3**2**  Supplementary Data 2
Genes (705): BCAR1 NEXN RNF150 TENT5A YPEL4 MDK KIF1B IFI44L LDLR KIDINS220 SLC2A1 WNT7B PPP4R2 FKBP7 PRKX ZNF703 PHF20L1 MED12 TDG BCL9L SETMAR ZBED3 TRIB3 CTHRC1 KANK2 HECA LUC7L CADM4 LARP1B HOXC9 AMIGO2 LASP1 PBRM1 IVNS1ABP ARHGEF19 ZNF519 DCK SELENOP CLMP ZSCAN16 APOL6 TXNRD1 MAP3K2 USP6NL SEMA6C APLP1 ARVCF PBXIP1 ENY2 SVBP ZNF32 ATP11C AMPD3 TRAM2 LRRC47 BDH2 MYO6 SAP30 GIPC1 MYB TCF4 PBX1 SOX9 RAD54L2 EPS8L2 CNOT8 NIFK TMSB10 CSRP2 ADAT1 C11orf68 RHBDF1 DIO2 CBX2 AP5Z1 FCHO2 FGF2 MEX3D MLLT3 MEX3A ZNF74 IL21R ZNF254 YPEL1 DPPA2 ZBTB34 DCBLD1 PDE7A HSPB8 SPRY1 SQSTM1 ACAT2 STK38L DTNA TRIM5 ZC3H12A C20orf96 PKM ATP2B1 NR2F6 VNN1 MTHFR TRIM16 ZBTB7A ABCC3 SERPINE1 HSPA5 PADI1 LHX8 DMRTA2 NOP16 FILIP1L CXXC1 CACFD1 B2M PGRMC2 UTP18 IFT81 ELOVL6 GRAMD1A PPARG ZBTB33 PCDHB10 ATAT1 STMN1 KRT80 ZNF195 RPS6KA4 DLGAP4 TRIP6 INTS8 RRP12 TUBA4A DHX37 JAZF1 ZNF431 HNRNPA0 SYNPO ACIN1 MACO1 SPRED3 DNTTIP1 FAM222B CTDSP2 GIP PTPN12 CDC40 RAB11FIP5 MICAL2 ZNF397 C10orf90 SINHCAF PALM ALPK2 BLOC1S6 TEAD2 PLEC GPR37 AFF4 SLC16A3 MARCKSL1 RITA1 PPM1D SPATS2 KLF9 ANK3 ZSCAN2 AMOTL2 KCNJ2 ZKSCAN8 CYTH2 PPM1L CNTRL GJA1 ELF1 BRIP1 RBM41 ZFAND6 DHCR24 BUB1B UBXN4 SNX21 JUN ZNF8 ARG2 ZC4H2 ARL8A EXOC5 GAS2L1 DOCK4 DUSP10 ABHD17B CENPT DPF2 WSB1 ZNF738 RBPJ PCMTD1 ING1 PHLDA3 JMJD1C ZFAND5 PUM1 CITED2 KDM7A UBE2E3 EZH2 RBM24 ZNF766 HK1 CTDSP1 FBXO21 PIM3 ZNF217 TMEM86A RBBP9 ZNF84 TCAF1 SLC25A36 SLC14A1 SLC6A16 DKK1 DNAJB1 PLEKHA8 IRF2BPL MYEF2 MMP16 SLC25A24 SCD FAM89B KIF15 SCG5 PHF21A LYPD6 KIF27 KDM2B SESTD1 CPT1A GMFG ZNF503 OXR1 PHF6 ZBED1 ATXN7L2 KRABD5 PIK3R3 DMRTA1 MSC ZNF610 RNF146 DAB2IP SOX12 PXDC1 ZNF670 CCNG1 SPC24 SIRT7 THAP11 ZBTB8A LRRC8A ETNK1 CBR4 MYO1E EVL UPP1 EPOP KIAA1671 CDC25B BAZ2B ZNF664 AARS1 ZSWIM6 PTGFR NCKAP1L PPP3CA NCK2 ARL5B FADS3 ZNF480 ZC2HC1A PSMG3 EFNA4 ZFP36L2 HILPDA MAP1A RYBP EPC1 MYADM APAF1 SLC29A4 MNAT1 RERE TP53BP2 TNRC6B BRD3 MRPS18B SLC30A1 VPS72 LRP12 FBLIM1 JUP SYNJ2 RBMX HOXC4 INSIG1 PHF2 CHMP1B DKC1 C21orf91 CEP152 TMEM158 RETREG2 ZFTA BCL7A ATP1B1 FAM227A MAVS PLEKHH2 ELFN2 ILF3 FHOD1 PLXND1 SNAPC3 CPTP CDK5R1 ADGRL2 ZNF462 CXADR BTN3A1 EFR3B CERS5 PLEKHG4 PKIA BAZ1A CFI MYL12A ABHD10 IRF1 CAPS2 CTTNBP2NL CAMSAP2 AMOTL1 TNFRSF1A KLF16 CENPV FSD1L KDM1A NOLC1 TIMP3 PLXNB1 SLC25A29 ODF2L TBC1D16 SPSB2 MLLT11 PARD6G HMGB3 AHCYL2 CASP6 P2RX7 SPATA7 ST6GAL1 ASF1A PPP1R9A IFI6 CCNJ MRAS C1orf54 SLC4A4 EXT1 HOXA11 CREB3L4 GNAI1 MMD LRCH2 ARRDC3 SIAH1 GOT1 LMO4 HDIP1 PNMA1 TNFSF10 NRG1 TUBB2B RGS12 TM4SF1 PIAS1 SMARCC1 HKDC1 FBXO32 JADE2 PTPN21 JPT1 CLEC2B SEPTIN6 TMEM98 CXXC5 RTF1 SHF NIBAN2 PCDHB16 DNAJC22 CDR2L DOCK10 CCDC77 ZFP36L1 EIF4EBP2 HDGFL3 MYD88 TSPAN6 VGLL4 SRF ETV1 MAPK8 ZKSCAN3 PDLIM7 TET1 FOXA1 ZNF292 CEP97 NASP ZC3H10 BTN3A2 IRS1 JPT2 APLF TTC7A CEBPB DIP2C ABL1 DNAJC12 HMGCS1 SEMA4C MAST1 ZNF184 DDX21 SHROOM3 LRFN4 CHD6 HIBADH C4orf46 CUTC SLC39A14 SYNE2 ZNF827 HMGA2 TOP1 ZKSCAN1 RNF44 GREM1 SLC2A3 ZFP90 AKNA RIN1 AGPAT4 PLIN3 TGIF1 UNC13D CSRNP2 PLPP3 ZNF627 L3MBTL3 PPRC1 ZFHX2 SHOC1 LRRC8B H2AC6 NHSL1 AMPD2 TET2 TLE4 EBF1 ZDHHC14 RNF38 CCZ1B DYRK1B SERTAD4 ZNF43 HBP1 PRRC1 TMTC4 NFX1 ARID1A KLHL24 PHF14 MLPH CPSF6 TCEAL7 WDR26 MEX3C LRRC49 RXRA MXI1 MAT2B ARK2C AP1S2 ZNF730 BPNT1 FZD3 TBC1D2 GASK1B FMO3 GNG2 RBFOX2 TUBB6 RP9 HERPUD1 ZNF516 ING4 FNBP1L TCEAL9 TNS2 CALHM5 ATF7IP ORC6 KHDRBS1 EFHD2 SALL2 CRIPT ZNF3 SH3BGRL2 FASN FAM117B SMARCAD1 YTHDF2 TIA1 CCNJL LMBR1L KDM6B NABP1 ING2 ZSCAN9 ASAH2B NECTIN3 DBN1 HS3ST3A1 KPNA5 PHETA1 NSL1 PHIP SLC39A13 BTG3 NINL DDIT4 RHOBTB1 CNFN TRIM13 SLC37A3 AHNAK PELI1 CACNB3 TUBA1A GPSM1 RTKN2 PLEKHA4 CCNG2 CLGN MRPL42 CWC27 RAB35 SORBS1 TRAF4 SNN WDR43 CCDC112 MVD RASSF2 MVK ARID2 AK3 RGS4 NUTF2 MARCHF5 RBM4B IP6K2 ARID4B FAM171A2 STK38 PPP2R1B CAMKK2 CLDND1 ZNF365 SAMD13 BHLHE41 DAPK1 CTXN1 TBXA2R ZNF821 ZNF286A NOP56 DYNC2H1 TP53INP1 SLC7A11 MMP11 FGFRL1 SLC17A5 USP22 GDPD1 ZNF724 SLC1A5 MITF LMNA DDAH2 TMEM250 IER2 NCOR2 SYNRG ZNF358 DNAJB2 RBMS2 PAIP1 ATMIN PCGF3 RNF182 OSBPL8 SOS2 TMEM237 KRT18 RBM15B UBE2T CDK8 FADS1 LRRFIP1 ITGA2 UBE2Q2 BDKRB2 LSS CAVIN1 FOXN3 RFTN2 NOP58 TCF3 RGL1 HMGN1 HSDL1 POLB COL5A2 WNT5B NDRG4 GAB2 MEX3B TTBK2 CEP170 KDM5B DHTKD1 LIMD2 LDB1 NARF RPAIN SUSD5 GCLM RANBP9 SH3PXD2B PRTG CRACD PCDHB9 MT2A SSBP2 RAB11FIP4 RAB26 THBS1 ATP7A EGR1 GBP2 TRIP10 SATB1 UQCC6 ZNF618 C5orf24 HAGHL SRGAP3 RRS1 CBX1 SLC25A37 PGM2L1 KANSL1L MACROH2A2 PGBD2 EHD1 TRIM25 GPR161 ADNP ALG10B FSCN1 KIAA1958 GPC2 LDLRAD3 SQLE LRRC20 DUSP7 RAB27B FARP1 ANTXR1 TFDP2 ZNF260 CCDC88C HDAC2 LACTB ZSWIM4 HYAL2 CD69 CSF1 KLHL23 TMCC2 PDGFA
